Paper: PMC12318265
Gene lists read by software from the paper's tables and supplementary files (Rummagene). Names were converted to human gene symbols, whatever the organism studied; row order is not kept.

Column: BNEO_NEO-2024-000487-mmc1.pdf-3-Gene
Genes (46): ARSI ASGR1 ASS1 ATP1A2 BOLA3 C1orf116 CLDN5 CORO2A CPVL CSKMT DENND2C DLL4 EGLN3 FBN2 FREM1 GAD1 GLRB GNAT1 GPRC5A GRIN1 IL17REL IL6 KCNK13 LRRC32 LSMEM1 MECOM MOV10L1 MTMR11 MYO1C NPHS1 PDGFA PERM1 PGAP4 PLEC RCN3 RNF223 SEMA7A SERPINE2 SESN2 SH2B3 SMAD6 STARD5 THBS1 TNNT1 VEGFA VENTX

Column: BNEO_NEO-2024-000487-mmc1.pdf-3-Gene_1
Genes (37): ABCA13 AEBP1 ATRNL1 AVPR1B CCNA1 CDK15 DSC2 FAT3 GPR174 HDC IL33R KCNE5 KIAA1217 LRATD1 MAP7 MEI4 MYRIP NEGR1 NPM2 PCSK1 PHGR1 POU4F1 RAB7B RASAL2 RASGRP3 RHEX SLC14A1 SLC45A3 SNCAIP STXBP6 SV2B TGM5 TMEM196 TPSAB1 TTLL6 TXLNB UGT2B11

Column: BNEO_NEO-2024-000487-mmc1.pdf-4-IL11
Genes (40): ACOXL AKR1D1 ALOX15B CBARP CECR2 CELF5 CHRD CNN1 COX6B2 CSRNP3 CYP1A1 DLK1 EPOR GAS2L1 GPBAR1 GPR88 GPX3 HAP1 ITPRIP KCNB1 KIRREL2 KRT80 LGI4 MAFA MYCL NEXMIF P3H2 PDIA2 PRR19 RASL11A RIPOR3 SDC2 SGMS1 SLC25A47 SLC43A2 SNAI1 SRMS TMEM151A UPK3A YBX2

Column: BNEO_NEO-2024-000487-mmc1.pdf-5-APLP1
Genes (36): ACTA1 AFAP1 ANG AP1M2 APOL4 BCL2L11 CABP1 CNTNAP5 COL20A1 CORO1C CSPG5 CTSV DLX2 ELL3 ERFE FUT3 HCN2 ISG15 JSRP1 KCNH2 LMAN1L MT-CO3 MX1 N4BP3 OLFML3 OR2B11 OVOL1 PRODH2 RARA RBP7 RTN1 SIGLEC1 STX11 TMEM210 TUBB3 WARS1

Column: BNEO_NEO-2024-000487-mmc1.pdf-6-Gene
Genes (43): AGPAT5 AKR1C3 ATL1 AVPR1A B3GALNT1 CAV1 CAV2 CBX8 CCDC169 CD200 CDK6 CLDN10 CNRIP1 COL14A1 CRACD CSMD1 CYP39A1 DEPTOR DPP10 DSG2 EVPL FOXC1 GIPC2 HACD1 HPGD HPGDS ITGB8 KIT LGR4 LIFR LOX LRP2 MIB1 NEK10 PRDM11 PRSS21 RAB7B TBL1Y THSD7A TMPRSS11D TRH VANGL1 ZNF608

Column: BNEO_NEO-2024-000487-mmc1.pdf-6-Gene_1
Genes (59): ACSL1 ALOX5AP APOA2 APOBEC3A ARHGAP24 ATOH8 BPI CACNA1I CARD14 CCDC144A CCL3 CCR7 CD24 CDA CEACAM6 CEACAM8 CEBPB DTX1 EPHA2 FCER2 FCN1 FGR GABBR1 GPR84 GPRC5D HK3 ICAM1 IQSEC1 IRF8 KCNC3 LMTK3 MLXIPL MMP17 MYCL MYEOV NADK NCF1 NFAM1 OLR1 PLBD1 PRRT4 PTGES RBM47 RGL1 RRAD SECTM1 SGSH SIGLEC9 SLC15A3 SLC16A3 SLC26A11 SLC6A12 SPIB TMEM132A TNFRSF13C TNNT1 TRPV4 WNT7A ZNF385A

Column: BNEO_NEO-2024-000487-mmc1.pdf-7-DLC1
Genes (27): ADAM22 AKNAD1 CYTL1 DNAJC12 DSC2 FGF7 GPAM IRAK1BP1 KHDRBS3 MEST MKRN3 MMP16 MMP7 NKAIN2 PIR PPT2 RNF182 ROBO2 SCUBE3 SPACA9 TNFRSF19 UBASH3B UGT2B11 UGT2B28 UTS2 XK ZKSCAN4

Column: BNEO_NEO-2024-000487-mmc1.pdf-7-RCN3
Genes (32): ADAM19 ADGRD1 ARAP3 CD1D CD83 DTX4 GRN ICOSLG IFIT2 IL1RN JAML LILRA5 LILRA6 LILRB2 LRP1 LRRC25 MCEMP1 MEFV NR3C2 PLD2 PRDM1 PRKCD PTK2 RHBDF2 SERPINA1 SHISA8 SLC7A7 SYT17 TOM1 TRIM38 ZBTB7A ZNFX1

Column: BNEO_NEO-2024-000487-mmc1.pdf-8-SIRPA
Genes (39): ALOX5 CCL4 CCL4L2 CLEC4E CXCR5 CYP46A1 DGKA DYNLT4 EHD1 GSDMC IL6 ITPRIP KCTD12 KIAA1755 LAMB3 LILRB3 LILRB4 LRRK2 MFSD2A MTARC1 MYBPC2 NLRP12 PADI2 PDZRN3 PIK3R5 PTCRA RARG S100A8 SAT1 SH3BP1 SLC9A8 SPI1 TLR5 TNFRSF1B TRABD2A TREM2 VENTX ZFP92 ZFYVE28

Column: BNEO_NEO-2024-000487-mmc1.pdf-9-Gene
Genes (41): ADGRE5 ANKRD18A ARAP3 ASS1 C3orf62 CCDC144A CCL4L2 CLTCL1 DPEP1 DYNLT4 EPN1 EPX FBN2 GPRC5D ICAM1 IFIT1 IFITM10 ISG15 ITPRIP MX1 N4BP3 NADK NCF1 NFAM1 NFKBID OASL PDLIM7 PIK3R5 PRRT4 PSD REC8 SH2B3 SLC2A6 SPRY4 TEDC1 TNFAIP2 TNNT1 VENTX ZC3H12A ZDHHC18 ZNFX1

Column: BNEO_NEO-2024-000487-mmc1.pdf-9-Gene_Log2_Fold_change
Genes (34): ACVR2B AGR2 ATL1 AVPR1A CCDC85A CLDN10 CREG2 CSMD1 DSC2 DSEL DSG2 FKBP7 GPAM H2AC7 HPGDS HS3ST1 HTR1B LYPD6B MEI4 MMP7 MYEF2 NOG POLR1F POU4F1 PPP1R9A RAPGEF4 RASGRP3 RHEX SHD SNCAIP SOSTDC1 TMEM196 TPSB2 TXLNB

Column: BNEO_NEO-2024-000487-mmc1.pdf-11-Gene_Log2_Fold_change_1
Genes (38): ADRA2B AFAP1 ANG ASTL CARD14 CCDC144A CCR7 DENND2C DTX1 GPR84 GPRC5A H1-1 IFI30 IL10 IL4I1 KLF4 MECOM MTMR11 MYCL MYEOV NEDD9 NR4A1 PGAP4 PKHD1L1 PLEKHH1 PPFIA4 PTK2 RCN3 RGL1 SCML1 SGK1 SGSH SLC25A47 SLC26A11 SPIB STPG3 SYT17 VDR

Column: BNEO_NEO-2024-000487-mmc1.pdf-22-ANKRD40CL
Genes (39): ACOXL ADGRD1 CD1D CELSR2 CLEC10A CLEC4G DBNDD1 EHD4 FFAR1 FGR HECW2 ICOS IER5 IFNLR1 IGSF6 IL6ST KCND3 LAMP5 LILRB2 MASTL MIA MS4A1 NLRP3 NR4A3 OTULINL RAB12 RGS2 RNF151 RRAD SLC15A3 SLC37A2 SLC43A2 SLC49A4 TAMALIN TCEA3 TEAD3 TENT5B TNFRSF1B WNT10A

Column: BNEO_NEO-2024-000487-mmc1.pdf-25-UBE2C
Genes (37): AIM2 ALOX5AP AREG CAMK2N1 CCDC197 CD300H CDKN3 CPEB2 CR2 EFNA2 ELOVL3 FCGRT H2BC3 HABP4 IER3 IGDCC3 IQGAP3 KIF17 LDLRAD3 MOGAT1 MYH7 NADK NEXMIF NPPC OTOA PAPSS2 PARD3B RAPH1 SH2D5 SHC4 SIRPA SLC9C2 SPMIP1 TMEM210 TMEM63B TYMP ZNF860

Column: BNEO_NEO-2024-000487-mmc1.pdf-29-PXT1
Genes (36): ADTRP APOF BBC3 CAMSAP3 CD300C CRYBA1 CTNNAL1 DHDH DHRS3 ERN1 FOSL2 GJB1 GSTT4 IQSEC1 KCNE1 MAP3K3 MEFV MEIG1 NINJ1 OLFM3 PPP1R16B PYGM SIGLEC7 SIRPB1 SKI SLIT1 SPMAP1 TCEAL2 TLDC2 TUBB2B VIPR1 WFDC5 WNT7A ZFP36 ZFP36L1 ZFPM2

Column: BNEO_NEO-2024-000487-mmc1.pdf-32-TMTC1
Genes (51): ABCA6 ACOT4 ADAMTS19 ARFGEF3 ARPP21 ASAP3 BMP8B CCND1 CEP15 CLIC6 DEFB1 DNAAF3 DSCAM ENTREP2 GNA14 GPR142 HDC HOXC4 HPCAL4 IFI6 LDHD LTK MAPK15 MYO16 NINL NKX6-1 NOS1 NTRK3 NWD1 PALMD PI15 PLAAT5 PTGFR PTGIS PTPRG PTPRR RGL3 RHBDL3 ROR1 S100P SHE SLC22A31 SOWAHC SPRY4 TCEA3 TEAD1 THSD4 TPSG1 TRPM4 USP2 ZNF208

Column: BNEO_NEO-2024-000487-mmc1.pdf-33-BATF2
Genes (43): ADAMTS1 ADAMTSL5 AIM2 ANO3 APBA2 APOL4 ART3 BMP3 CADM1 CALHM3 CAV1 CAVIN3 CETP CGNL1 CNR1 COPZ2 CTSL EPOR FOXD1 GATA6 GBP1 GPC3 KANK2 KCP LYNX1 LYPD2 NEO1 NOS3 NRN1 PCDH15 PCSK1 PLA2G2C POU4F2 PTPRH SDC3 SFRP5 SPACA6 TDRD10 TEK TGM2 TNNI3 TWIST1 WWC1

Column: BNEO_NEO-2024-000487-mmc1.pdf-34-AC009533_5
Genes (48): ASTN1 B4GALNT3 BACE2 BOK CCL13 CHPF CLCN4 CNTNAP3 COL15A1 CREB3L3 CYB5R2 CYP11A1 CYP4F11 ENPP3 EPCAM EPS8L3 FEZ1 GPR20 KLRC2 LTBP4 LY6E MTCL1 MXRA8 MYBPH MYO10 OLAH OR10H5 PCOLCE2 PDK4 PLTP PPARG PPIC PRKD1 RNASE1 RYR1 RYR3 SAMD9L SEZ6L2 SLAMF1 SLC10A4 TACC2 TMEM198 TMEM72 TPM4 TRIM61 TSKS TSPAN12 ZNF883

Column: BNEO_NEO-2024-000487-mmc1.pdf-35-SNORA74A
Genes (46): ABCA9 ADAMTS14 AMPH APOE CA5B CACNA1B CAMKV CD70 CHAD COL9A2 CXCL14 DHRS9 EML2 GABRG2 GIPC1 GPR158 HMSD HRK HS3ST2 INPP5J KCNE5 KRT81 LSAMP MLXIPL MRAS NMUR1 NXF3 PARP9 PHLDB1 PLA2G2D PLEKHG1 PLEKHG3 POF1B POMC PRICKLE1 RASAL2 ROR2 SACK1H SAMD9 SCARA5 SEMA3G SMIM1 TOX2 TRIB2 TRIM46 ZDHHC11B

Column: BNEO_NEO-2024-000487-mmc1.pdf-36-DMWD
Genes (13): CACNA2D4 ETV7 IFITM1 ISG15 ITLN1 KCNMA1 KCTD1 LARP6 OPLAH OTUD7B PTGDR2 RGS9BP SLFN5

Column: BNEO_NEO-2024-000487-mmc1.pdf-39-ICAM1
Genes (7): CCL3 CCL4 CCL4L2 IFIT2 IRF8 MEFV SIRPA

Column: BNEO_NEO-2024-000487-mmc1.pdf-43-ABCA6
Genes (16): ABCA9 ACSL4 ALDH9A1 APOE APOL4 CETP CNR1 DECR1 ECH1 EHHADH ETFDH PDK4 PEX7 PLTP PPARG TWIST1
